Source: Rummagene, which extracts columns of genes from supplementary tables. Genes are given as human symbols even where the study used another organism, and not in the table's order.

Genes (698): AAK1 ABAT ABCB7 ABL1 ABL2 ACADVL ACVR1 ACVR1B ACVR1C ACVR2A ACVR2B ACVRL1 ADCK2 ADCK5 ADK ADPGK AGK AK1 AK2 AK3 AK5 AK7 AKAP12 AKAP14 AKAP7 AKAP8 AKAP8L AKT1 AKT2 AKT3 ALDH18A1 ALDH1A3 ALK ALPK1 ALPK2 ALPK3 AMHR2 ANKK1 AOX1 ARAF ASAH1 ASB10 ATM ATMIN ATP5F1E ATP6V0B ATP6V0C ATR AURKA AURKAIP1 AURKB AURKC AXL BCKDK BLK BMP2K BMPR1A BMPR1B BMPR2 BMX BRAF BRSK1 BRSK2 BTK BUB1 BUB1B CALM1 CALM2 CALM3 CAMK1 CAMK1D CAMK1G CAMK2A CAMK2B CAMK2D CAMK2G CAMK2N1 CAMK4 CAMKK1 CAMKK2 CAMKV CASK CAVIN3 CD2 CDC42BPA CDC42BPB CDC42BPG CDC42SE2 CDC7 CDK10 CDK11B CDK12 CDK13 CDK14 CDK15 CDK16 CDK17 CDK18 CDK19 CDK2 CDK20 CDK3 CDK4 CDK5 CDK6 CDK7 CDK8 CDK9 CDKL1 CDKL2 CDKL3 CDKL4 CDKL5 CERK CERT1 CHEK1 CHEK2 CHKA CHUK CIB1 CIB4 CILK1 CIT CKB CKM CKMT1B CKMT2 CLK1 CLK2 CLK3 CLK4 CLTC CMPK1 CNKSR1 CNKSR3 COASY COMT COQ8B COX7A2 CRIM1 CRY1 CSF1R CSK CSNK1A1 CSNK1A1L CSNK1D CSNK1E CSNK1G1 CSNK1G2 CSNK1G3 CSNK2A1 CSNK2A2 CTNNB1 CYP51A1 DAPK1 DAPK2 DAPK3 DCAKD DCK DCLK1 DCLK2 DCLK3 DCTD DDR1 DDR2 DGKA DGKB DGKD DGKE DGKG DGKH DGKI DGKK DGKQ DGKZ DGUOK DMPK DNAJC6 DNM1 DOK1 DSTYK DTYMK DVL3 DYRK1A DYRK1B DYRK2 DYRK3 DYRK4 ECE1 EEF2K EGFR EIF2AK1 EIF2AK2 EIF2AK3 EIF2AK4 EPHA1 EPHA10 EPHA2 EPHA3 EPHA4 EPHA5 EPHA6 EPHA7 EPHA8 EPHB1 EPHB2 EPHB3 EPHB4 EPHB6 ERBB2 ERBB3 ERBB4 ERN1 ERN2 ESD ETNK1 ETNK2 FASTK FCSK FER FES FGFR1 FGFR2 FGFR3 FGFR4 FGFRL1 FGR FLT1 FLT3 FLT4 FN3K FN3KRP FRK FYN GAK GALK1 GALK2 GCK GCKR GK GK2 GK5 GLYCTK GNE GRIP2 GRK1 GRK2 GRK3 GRK4 GRK5 GRK6 GRK7 GSK3A GSK3B GUK1 HASPIN HCK HGS HIPK1 HIPK2 HIPK3 HIPK4 HK1 HK2 HK3 HKDC1 HUNK IGF1R IKBKB IKBKE IKBKG ILK INSR INSRR IP6K1 IP6K2 IP6K3 IPMK IPPK IQCH IRAK1 IRAK2 IRAK3 IRAK4 ITK ITPK1 ITPKA ITPKB ITPKC JAK1 JAK2 JAK3 KDR KHK KIT KSR1 KSR2 LAMTOR3 LATS1 LATS2 LCK LIMK1 LIMK2 LMTK1 LMTK2 LMTK3 LRPPRC LRRK1 LRRK2 LTK LY6G5B LYN MADD MAGI1 MAGI2 MAGI3 MAK MAP2K1 MAP2K2 MAP2K3 MAP2K4 MAP2K5 MAP2K6 MAP2K7 MAP3K1 MAP3K10 MAP3K11 MAP3K12 MAP3K13 MAP3K14 MAP3K15 MAP3K19 MAP3K2 MAP3K20 MAP3K3 MAP3K4 MAP3K5 MAP3K6 MAP3K7 MAP3K8 MAP3K9 MAP4K1 MAP4K2 MAP4K3 MAP4K4 MAP4K5 MAPK1 MAPK10 MAPK11 MAPK12 MAPK13 MAPK14 MAPK15 MAPK3 MAPK4 MAPK6 MAPK7 MAPK8 MAPK9 MAPKAPK2 MAPKAPK3 MAPKAPK5 MARK1 MARK2 MARK3 MARK4 MAST1 MAST2 MAST3 MASTL MATK MELK MERTK MET MFHAS1 MINK1 MKNK1 MKNK2 MLKL MOS MPP1 MPP2 MPP3 MPP4 MPP7 MRC2 MST1R MTOR MUSK MVK MYLK MYLK2 MYLK3 NADK NAGK NEK1 NEK10 NEK11 NEK2 NEK3 NEK4 NEK5 NEK6 NEK7 NEK8 NEK9 NLK NME1 NME2 NME3 NME4 NME5 NME6 NME7 NME8 NME9 NMRK2 NRBP1 NRBP2 NRGN NRK NTRK1 NTRK2 NTRK3 NUAK1 NUAK2 OXSR1 PACSIN1 PACSIN2 PACSIN3 PAK1 PAK2 PAK3 PAK4 PAK5 PAK6 PALS1 PANK1 PANK2 PANK3 PANK4 PAPSS1 PAPSS2 PASK PBK PCM1 PDGFRA PDGFRB PDGFRL PDIK1L PDK1 PDK2 PDK3 PDK4 PDPK1 PDXK PEAK1 PFKL PFKM PFKP PGK1 PGK2 PHKG1 PHKG2 PI4K2A PI4K2B PI4KA PI4KB PICK1 PIK3AP1 PIK3C2A PIK3C2B PIK3C2G PIK3C3 PIK3CA PIK3CB PIK3CD PIK3CG PIK3R3 PIK3R4 PIM1 PIM2 PIM3 PINK1 PIP4K2A PIP4K2B PIP4K2C PIP5K1A PIP5K1B PIP5K1C PIP5KL1 PKLR PKM PKMYT1 PKN1 PKN2 PKN3 PLK1 PLK2 PLK3 PLK4 PLXNA1 PLXNA2 PLXNA3 PLXNB2 PLXNB3 PLXNC1 PLXND1 PMVK PNCK PNKP PRKAA1 PRKAA2 PRKACA PRKACB PRKACG PRKCA PRKCB PRKCD PRKCE PRKCG PRKCH PRKCI PRKCQ PRKCSH PRKCZ PRKD1 PRKD2 PRKD3 PRKDC PRKG1 PRKG2 PRKX PRP4K PRPS1 PRPS1L1 PRPS2 PRPSAP1 PRPSAP2 PSKH1 PSKH2 PTK2 PTK2B PTK6 PTK7 PXK RAF1 RBKS RET RFK RIOK1 RIOK2 RIOK3 RIPK1 RIPK2 RIPK3 RIPK4 RNASEL ROCK1 ROCK2 ROR1 ROR2 ROS1 RP2 RPS6KA1 RPS6KA2 RPS6KA3 RPS6KA4 RPS6KA5 RPS6KA6 RPS6KB1 RPS6KB2 RPS6KC1 RPS6KL1 RYK SBK1 SCGB2A1 SCYL1 SCYL2 SCYL3 SGK1 SGK2 SGK3 SH3BP4 SH3BP5 SHPK SIK1 SIK2 SKAP1 SKP2 SLAMF6 SLK SMG1 SNRK SNX16 SPHK1 SPHK2 SRC SRMS SRPK1 SRPK2 SRPK3 STAP1 STK10 STK11 STK11IP STK16 STK17A STK17B STK24 STK25 STK26 STK3 STK32A STK32B STK32C STK33 STK35 STK36 STK38 STK38L STK39 STK4 STK40 STRADA STRADB STYK1 SYK TAB2 TAF1 TAF1L TAL1 TAOK1 TAOK2 TAOK3 TBK1 TEC TEK TESK1 TESK2 TEX14 TGFBR1 TGFBR2 TIE1 TK1 TK2 TKFC TLK1 TLK2 TNIK TNK1 TNK2 TNNI3K TPD52L3 TPK1 TPR TRAF3IP3 TRIB1 TRIB2 TRIB3 TRRAP TSKS TSSK1B TSSK2 TSSK3 TSSK4 TSSK6 TTBK1 TTBK2 TTC33 TTK TWF1 TWF2 TXK TYK2 TYRO3 UCK1 UCK2 UCKL1 UHMK1 ULK1 ULK2 ULK3 ULK4 VRK1 VRK2 VRK3 WEE1 WHR1 WNK1 WNK2 WNK3 WNK4 XYLB YES1 ZAP70 ZC3HC1 ZMYND8
Column: mcr-21-1036_table_s1_suppst1.xlsx-siRNA_Vehicle_Only_Data-Symbol; mcr-21-1036_table_s1_suppst1.xlsx-siRNA_Vehicle_Only_Data-Symbol_1; mcr-21-1036_table_s1_suppst1.xlsx-siRNA_MEK_Data-Symbol; mcr-21-1036_table_s1_suppst1.xlsx-siRNA_MEK_Data-Symbol_1
Caption: Lists of cell lines, antibodies, RNAi kinome screen; and matrix drug combination  Click here for additional data file

Genes (15): AURKA AURKB CDK11B CDK4 CHEK1 CIB4 DGKZ FES HGS MARK2 PACSIN1 PACSIN3 PALS1 PLK1 TTK
Column: mcr-21-1036_table_s1_suppst1.xlsx-siRNA_Vehicle_Only_Data-Symbol_2
Caption: Lists of cell lines, antibodies, RNAi kinome screen; and matrix drug combination  Click here for additional data file

Genes (30): AKT1 AURKB BRSK2 BUB1B CDK11B CHEK1 CIB4 CLK1 CSNK1G1 DGKZ DYRK4 FCSK FES HGS MAPK9 MARK2 MRC2 NRBP2 PACSIN1 PACSIN3 PAK6 PALS1 PIK3CA PINK1 PLK1 SRMS TAL1 TTK WNK1 WNK2
Column: mcr-21-1036_table_s1_suppst1.xlsx-siRNA_Vehicle_Only_Data-Symbol_3
Caption: Lists of cell lines, antibodies, RNAi kinome screen; and matrix drug combination  Click here for additional data file

Genes (15): ATP6V0B CAMK2G CDK13 CNKSR1 GSK3B MAP3K8 MAPK14 MAPK3 PIK3CA PKMYT1 RPS6KA5 RPS6KA6 STK17B TEC WNK2
Column: mcr-21-1036_table_s1_suppst1.xlsx-siRNA_MEK_Data-Symbol_2
Caption: Lists of cell lines, antibodies, RNAi kinome screen; and matrix drug combination  Click here for additional data file

Paper: PMC10068447
